Paper: PMC6219797
Source: Rummagene, which extracts columns of genes from supplementary tables. Genes are given as human symbols even where the study used another organism, and not in the table's order.

Column: pone.0206941.s001.xlsx-Sheet1-Unnamed_1
Caption: predicted prion-like domains published in [26]. These proteins enriched in some amino acids (see **S1 Table**)  Amino acid composition values for 49 RNA-binding proteins with predicted prion-like domains.(XLSX)  Click here for additional data file
Genes (47): CSTF2T, TAF15, DROSHA, FUS, ATXN1, SOX2, SF1, EWSR1, DLX2, CELF4, GAR1, HNRNPH1, TIA1, RBM14, FUBP1, HNRNPA2B1, DAZ3, HNRNPD, ILF3, SUPT6H, TNRC6A, CSTF2, DAZ2, TNRC6C, HNRNPH3, EIF4G3, HNRNPA0, DDX17, HNRNPUL1, PSPC1, HNRNPDL, DAZAP1, DDX5, CAPRIN1, RBM33, HNRNPAB, DHX9, HNRNPA1, DAZ4, EIF4G1, TIAL1, HNRNPA3, DAZ1, ATXN2, HNRNPU, HNRNPA1L2, HNRNPH2
